Paper: PMC7193038
Source: Rummagene, which extracts columns of genes from supplementary tables. Genes are given as human symbols even where the study used another organism, and not in the table's order.

Column: Table_3.XLSX-Sheet1-Unnamed_0
Caption: to be significantly associated with the RFS of patients with BC (P < 0.05; **Supplementary Table S3**)  Click here for additional data file
Genes (700): TCF4, CNOT7, NRL, BCL11A, HOXA4, E2F4, DMAP1, NR1H3, ESRRA, HR, TP53BP1, ARX, TFDP3, E2F6, SERTAD1, PPARG, HOXC11, ERCC2, DEDD, KLF7, SMAD2, FUBP3, EGR1, NFKB1, VHL, HDAC11, DDIT3, PARP1, STAT6, RELB, TFAP2A, MYBL2, SNAI1, HEXIM1, DDB2, MBD2, YBX1, ID4, CNOT8, SIRT2, SETBP1, SKI, TFPT, MITF, RUNX2, NCOR1, PAX5, NCOA4, ID3, STAT1, GBX2, FOXO4, APC, CEBPA, TRIM28, MSX1, E2F2, IRF6, PITX3, IKBKB, IRF3, ZNF217, ARID3A, HBP1, ZMYND11, JDP2, MEF2D, SMAD4, MAFG, EGR3, KLF3, SMAD7, AATF, PPARA, SNIP1, NR5A2, SP1, TBL1X, FOXP3, URI1, ZNF76, DAXX, NR3C2, CREBBP, MTA2, JUND, BMI1, HOXA1, KDM2A, TAL1, CITED2, PAX8, IRF7, SPDEF, NFYB, HDAC3, CBFB, POU2F3, BPTF, ATF3, ZIC1, HMG20B, RUNX1T1, NELFCD, RFX3, CLOCK, TAF5, HIF1A, BRPF1, TCF3, SRF, NOTCH3, ZNF410, CRTC1, IFI16, FHL2, RFXANK, HNRNPD, PHB2, HOXC8, HES6, ZNF24, MED1, MYB, ZNF423, TLE3, KAT6A, DLX5, NFKBIB, ARNT, KLF6, EHF, YEATS4, XRCC5, NR2C2, ID1, DNMT3A, NFATC2, HOXD13, CRABP2, ETV5, FOXM1, NFE2L2, FOXK2, TBX2, FOXQ1, HLX, GLI2, HEYL, SOX5, NONO, ELF2, ELL, RORC, FOXO1, ZBTB5, SIRT3, ZNF267, ING1, POLR1H, PLAGL1, DLX3, MLLT3, MLX, MAFK, HNF4G, MCM2, SPI1, WDR5, TEAD4, GLI1, HMGB2, NFE2L1, EN1, TOB1, GLIS3, RXRA, MEF2A, PIAS3, RARA, NCOA2, MECP2, LIMD1, CREB3L4, SREBF2, USF2, ETS2, EPAS1, REST, CREB1, TRIM22, NCOA3, SNW1, SEC14L2, SATB2, TSC22D3, ZNF350, SPIB, NFE2, BRIP1, HAX1, TFCP2L1, ETV4, MZF1, ZBTB7A, TWIST2, ATF1, NR1D1, ING4, HLF, FOSL1, FOXN4, CTBP1, CTNNB1, AR, HOXC10, WWP1, UBP1, TBX5, CBFA2T3, HOPX, TRERF1, PGR, PER2, JUN, ERF, BATF, ESR1, NR1I2, KDM4B, RUNX3, HCFC1, ABL1, FOXF2, ATRX, KAT2B, ZNF444, TCF12, RB1CC1, ZNF300, XPC, MAL, MYOCD, NAB1, CUX1, IRF2, TRAF6, GRHL1, MLLT10, BACH2, CBX7, RBMX, NFIX, KLF14, SRSF1, FOXL1, BMAL2, E2F1, SP100, HIF3A, NFKB2, PIR, SIN3A, TCF7, ILF2, ECD, PPARGC1A, TSG101, GTF2A1, HMGN1, HOXB4, NFKBIA, RBL1, NRF1, TEF, SLC2A4RG, EHMT2, EAPP, PREB, ANKRD1, CBX8, KHDRBS1, TRPS1, HES1, MAFF, FOSB, ZEB2, THRB, PHF8, MEF2C, MYBL1, TRRAP, ELK3, KLF2, HLTF, NR4A2, LMO4, MBD1, DEAF1, HOXA10, RFX5, MEIS1, FOXA1, LMX1B, GTF3A, BTAF1, RARB, RBBP7, KLF4, SHOX2, GFI1, LMO2, BRCA2, SUZ12, BARD1, SOX4, NCOA1, PBX2, SCAND1, NR2E3, GFI1B, SND1, TFAP4, PPARD, ESRRG, HEY1, REL, ERG, TBPL1, GCM1, ARID1B, MSX2, MDM2, FOXL2, TCFL5, GZF1, KLF1, MEF2B, PTTG1, NUPR1, HOXC13, SFPQ, DDB1, THRA, NCOR2, NFIC, LHX2, BMAL1, NPAS2, NR2F1, ESR2, GATA1, SP2, STAT3, NR1H2, RORA, MED15, UPF1, UBTF, NFKBIZ, STAT2, ZNF175, FOXF1, ATF7, BRD7, ELK4, RELA, NFYC, HIC1, CHD8, ZNF143, FOXJ1, RUVBL1, EBF3, BHLHE41, SMURF2, IRF4, LMO3, KDM4C, TBX3, HSF1, HOXC9, PIAS4, FOXA3, CEBPG, DEK, ZEB1, ILF3, ZNF202, POU2AF1, HDAC9, NRIP1, IRF1, AIP, PAWR, TTF2, CNBP, HNF1A, SUGP1, TFDP1, BTG2, ZHX2, NR1I3, MAML1, RBPJ, HMGA1, CTNNBIP1, HDGF, SOX17, ZNF382, ENO1, JUNB, HOXA5, MLXIPL, GTF2F1, AHR, GATA3, POU3F1, TIAL1, CREB3, HNRNPR, DBP, BDP1, HTATIP2, NPM1, NFIB, GTF2B, RBL2, HDAC7, BIN1, DLX4, POU5F1, EOMES, STAT5B, NR4A1, COPS5, POLR1A, POU2F1, ZNF224, RB1, ATF6, HDAC1, ZFHX3, NR2F6, ELF4, OTX1, APEX1, JARID2, CEBPE, DNMT1, FOXC1, POU2F2, SP4, HOXB7, IRF5, MTA1, SMAD1, NHLH2, ESRRB, SMAD3, DR1, VEZF1, KLF11, SIRT1, PCGF2, SUPT3H, ZNF160, KLF16, MEN1, MED23, TSC22D1, COP1, GABPA, IKZF1, KLF8, PIAS2, PIAS1, BCL6, RARG, HSF4, ZFP36, NCOA6, SOX11, LDB1, MXD1, ID2, NF1, UHRF1, ELF1, MAX, PLAG1, L3MBTL1, EWSR1, TP73, KCNIP3, GABPB2, STAT4, RFX1, PRDM2, BTF3, HIPK2, HOXA11, KLF15, FOXO3, FOXH1, ELF3, PAX2, FOXN1, NPAS3, FUBP1, GATA6, MYCN, SATB1, ING2, ETV6, MCM5, NELFB, FOXD3, PURA, SP3, CIITA, NR4A3, CREB5, TNFAIP3, PKNOX1, NFAT5, ZBTB14, SMG6, EBF1, ELK1, ZNF335, HDAC10, HAND2, TWIST1, MYBBP1A, PAX6, SPEN, ETV1, KLF12, MTA3, TRIM16, NFIL3, EGF, CDX1, PA2G4, LCOR, ATF2, ARID1A, WT1, TBX21, FOXI1, MDM4, NR3C1, KLF5, ZBTB16, PML, SCD5, POU3F2, TCF7L2, HOXA7, BARX2, E2F8, HHEX, SIX1, PBX1, PITX1, SRCAP, TBC1D22A, SSB, KLF9, ATM, ZIC2, MAFA, ONECUT2, DENND4A, TLE5, MTF1, FOXP2, PRDM1, HOXD3, TFEB, CREB3L1, PDCD11, TFAP2B, RNF14, GTF2I, FOSL2, EGR2, PHF10, RFX2, IRF9, NFRKB, SMARCA4, BRCA1, MYC, CTCF, SMARCA1, SF1, GLI3, E2F5, MRTFA, E2F3, SREBF1, TRIB3, SOX9, RAD51, CHD4, KLF13, E2F7, HMGA2, CREG1, NFYA, RREB1, CEBPZ, RFXAP, SMARCB1, TP53, TBP, APBB1, USF1, FOXC2, HIVEP2, MAF, CEBPB, LHX4, HDAC5, LRRFIP1, NFATC3, ZNF383, ZNF239, IRF8, MSC, NAB2, NFATC1, SOX2, TP63, TEAD1, ZFP36L1, MEIS2, CDCA7L, KLF10, PCBD1, TCF19, CEBPD, LYL1, ZNF148, MAZ, DRAP1, TFAP2C, HEY2, ETS1, ATF4, DACH1, PITX2, ETV3, CREM, SIM2, EZH2, MAFB, ZBTB17, ZBTB2, HIRA, EIF2AK2, FOS, EAF1, HOXC6, FOXP1, SKIL, TGIF1, SALL4, PAX3, PAX1, ASXL1, SNAI2, ETV7, HDAC4, GATA2, STAT5A, LEF1, UPF2, HSF2, PROX1, FUS, GSC, SLA2, HOXD9, CDC5L, HINFP, VDR, XRCC6, KAT5, TAF1, HDAC2, WWTR1, NFIA, E4F1, PLAGL2, MXI1, TFCP2, FLI1
